Paper: PMC8645373
Source: Rummagene, which extracts columns of genes from supplementary tables. Genes are given as human symbols even where the study used another organism, and not in the table's order.

Column: JO2021-2715694.nxml--Gene
Caption: of 58 kinds of chemokines among patients with different CIMP statuses. As summarized in **Table 3**  Expression of 59 kinds of chemokine among PC patients with different CIMP statusesMeanCCL1CXCR6CCL2CCL19XCL2CX3CL1CCR10CCL25CXCR4CCL28CXCL2CCR2CCL5CCR9XCR1CCL8CXCL11CXCL1CXCL17CXCR5CCL16CCR5CXCL8CXCL14CCR8CCL15CCL21CCL23CCR7CCL3CCL7CXCL10CCL24CX3CR1CCL4CCL22CXCL13CXCR2CXCL6CCL14CCL26CCR4CCL17CXCR1CCR1CXCL5CXCL9XCL1CXCR3CCL18CCL13CCR6CCR3CXCL16CCL20CCL11CCL27CXCL3CXCL12
Genes (59): CCL1, CCL11, CCL13, CCL14, CCL15, CCL16, CCL17, CCL18, CCL19, CCL2, CCL20, CCL21, CCL22, CCL23, CCL24, CCL25, CCL26, CCL27, CCL28, CCL3, CCL4, CCL5, CCL7, CCL8, CCR1, CCR10, CCR2, CCR3, CCR4, CCR5, CCR6, CCR7, CCR8, CCR9, CX3CL1, CX3CR1, CXCL1, CXCL10, CXCL11, CXCL12, CXCL13, CXCL14, CXCL16, CXCL17, CXCL2, CXCL3, CXCL5, CXCL6, CXCL8, CXCL9, CXCR1, CXCR2, CXCR3, CXCR4, CXCR5, CXCR6, XCL1, XCL2, XCR1
